Source: Rummagene, which extracts columns of genes from supplementary tables. Genes are given as human symbols even where the study used another organism, and not in the table's order.

Genes (469): DCXR MST1 ST3GAL6 ORM2 ACAA2 HYOU1 SELENOP KNG1 C4A AGT LMAN1 FGL1 NRP2 EEF1G ART3 IGLL5 MSN CTSA FCN2 PRDX2 RPL9 SEMA4B PGK1 PIGR CALM1 FLG DSG1 SERPINA3 F13A1 RPLP2 OGN CFHR1 F11 ATF6 MDH1 KRT10 F5 BCHE RBP4 ABI3BP LUM PYGM FCN3 RSU1 HSPA8 HNRNPK SPINK5 CDH1 BPGM CP APOF SLC25A5 FGB PCDH12 ANGPTL3 C1R GNPTG TNXB KPLCE APCS DSP CAT SERPINA5 C4BPB ERAP1 PRDX1 THBS1 TPI1 HNRNPA2B1 PLTP KRT6B PFN1 RPL31 SSC5D IDH2 KRT18 MYL6 RPS7 COL6A3 PFKL FHL1 SAA2 KRT17 FAM20C ERAP2 CCT6A CDH13 CETP CLU EGFR P4HB LCN2 S100A8 BLTP2 CD109 HSPG2 H4C1 LGALS3BP PTPRS APOE TKT ATRN APOA4 TNC APOL1 MAN2A1 PLG HBB ADAMTS13 PECAM1 FBLN1 PRAP1 S100A11 RPL18 LDHB APOC2 C8A SERPINA1 A2M APOA5 TUBB3 CORO1A HPR ANTXR2 SHBG PCOLCE CALML5 SERPINA11 APOC3 LAMP1 COLEC10 FLT4 KLKB1 C1QC APOC1 CACNA2D1 EFEMP1 COMP TTR OAF BLMH PTMA S100A9 B2M IL6ST SERPINA10 BANF1 BTD ALCAM AMBP CFHR5 CDH6 OLFM1 NID1 F12 F13B KRT16 BPIFB1 MRC1 CFI HPX SERPINB1 CTBS C4BPA HRG RPL10 SERPINA4 MBL2 SAA4 SLC4A1 FERMT3 C3 PGM1 ELANE KRT19 KRT78 GC TF GPLD1 DSC3 GP1BA GAPDH APOH ACTN1 PROS1 ECM1 GOT1 C5 CRTAC1 HSPA1A CFL1 PEBP1 C9 ITIH2 IGFALS LCP1 LDHA MASP1 IGFBP3 DCD SERPIND1 SERPINF2 RTN4RL2 ANXA1 NPM1 LTF GANAB VCAM1 DSC1 CPB2 IDH1 C7 CFD COL18A1 C8B KRT14 YWHAE HBD SERPINF1 PROC MMP2 H3C15 MASP2 LTA4H RPS28 ANXA5 IGF1 DBH SELENBP1 QSOX1 SERPINE2 PGLYRP2 GPX3 CASP14 AZGP1 ALDH2 AHSG HGFAC FABP1 CPN1 GSTO1 HNRNPM FGA CPS1 TGM3 C1QB PSMA4 PI16 S100A7 PTGDS LRG1 IGFBP6 ANPEP PLXDC2 TAGLN2 IGFBP5 CNTN4 NAGLU C8G LRP1 TGFBI CFH ANXA2 ANXA11 PON3 F9 GP5 EEF2 SHH C1QA MPO SERPINB12 LSAMP APOA1 LILRA3 FABP5 NME2 HSPA5 PRDX6 MMP9 ENPEP FCGBP A1BG SERPINA6 TLN1 SPARC NRP1 ADA2 PPBP GLIPR2 PVR NUCLEOLIN BLVRB ALDH1A1 C1QBP ITIH3 ADGRG6 LCAT ASS1 HNRNPA1 PRG4 PRSS3 GGH ADGRF5 PPIB BGN TPM4 CLEC3B FUCA1 VWF VCL CAP1 ARPC1B ITIH1 DSG2 APMAP HSP90AB1 YWHAG ALDOB FLG2 FGG FLNA APOD LIPC AFM HSPB1 TFRC ACTB HSPD1 MCAM FCGR3A HSP90B1 KRT1 C1RL ITGB3 PHOX2B VIM ITIH4 HBA1 VASN FN1 CKM SERPINA7 BASP1 TGFB1 KRT7 DPP4 SERPINE1 ALB ENO1 SFTPD SYNGR1 KRT9 KRT77 CPN2 SPP2 ITGA2B JCHAIN C1S LPA PHB1 TUBA1B MAN1A1 ADIPOQ SERPINC1 ANK1 PCYOX1 APOA2 PLA2G7 GP1BB APOC4 PTPRJ PDIA3 FBN1 HP TMSB4X CNDP1 KRT6A ANGPTL6 ANG ADH1B FAH CNTN3 CSF1R PM20D1 MINPP1 OLFM2 NFX1 PCSK9 CRP PTBP1 CST3 PTPRG CTSS COLEC11 ASPN CNTN1 APP ORM1 ALDOA POSTN CA1 CFB GSN H6PD PGAM1 CA6 F2 PROZ ACTG1 TIMP1 IGLL1 TPM3 APOB MMRN1 MEGF8 AHCY NEO1 FETUB CFP JUP NME3 F7 MET CD5L IGF2R CHL1 PKM PARVB PCDH18 IL1RAP PZP PON1 VTN MGP PCBP1 MYH9 PIP F10 QPCT LYZ LAMB1 TALDO1 C2 FBLN5 CDH5 C6 HABP2 FUCA2 NCAM1 YWHAB KRT5 KRT2 TXN GSR ALDOC PPIA MAN2A2 CD14 PEPD MYDGF KRT8 CA2 VCP LBP YWHAZ SERPING1 HLA-B COL6A1
Column: DataSheet3.xlsx-20210510_TMKL_PreAnalytical_Ser-PG_Genes
Caption: Click here for additional data file

Paper: PMC9808085
